Paper: PMC11259817
Gene lists read by software from the paper's tables and supplementary files (Rummagene). Names were converted to human gene symbols, whatever the organism studied; row order is not kept.

Column: mmc8.xlsx-Foglio1-ADAM28
Genes (27): AIM2, ADRM1, ABHD3, CBX6, CYP27A1, ASGR2, ATM, IL17A, BTN2A2, ABCD1, ABAT, B3GAT1, ACADM, AIF1, AICDA, ASB2, ACTN4, CREB5, ADAMTS3, CD22, AKT3, ACAP1, ACP5, CD70, CCL3L1, CCR2, GIPR

Column: mmc8.xlsx-Foglio1-CD180
Genes (26): SMCO4, DAB2, AHNAK, CD14, CCNA2, CD101, C1QC, AXL, APOL3, BIRC3, CDA, CD72, CCL1, AHCYL1, CASP3, CYBB, CSRP2, DDX55, ADAM12, CPA3, TBX21, IL17RA, CDK5R1, CFP, AHSA1, AQP9

Column: mmc8.xlsx-Foglio1-CD79B
Genes (26): NIBAN3, PDCD1, BRIP1, CHST15, DAPK1, C1GALT1C1, ADAM8, CD2, ALDH1A2, DDX17, CAPG, C2CD4A, DYRK2, ASGR1, IRAG2, ARHGAP10, BTN3A2, CASQ1, CD109, CCL14, C5orf15, CLEC5A, CDKN3, ADCY9, BST2, CMA1

Column: mmc8.xlsx-Foglio1-BLK
Genes (27): CNPY3, CD86, FOSB, RPL37A, CD300E, CCL20, DLC1, CCL3L3, CCL23, CDH2, BCL6, C1orf54, CDHR1, CD1D, ATP10D, CLCN5, S100A12, CTSG, C2CD4B, FOXP3, FCRL1, AHCYL2, F13A1, CCT6B, AQP3, ALDH3A2, HIGD1A

Column: mmc8.xlsx-Foglio1-CD19
Genes (27): CD37, ARHGAP15, CCL26, ENPP1, CCL4, CD200, PGGHG, CNPY4, CD207, CRTAM, APOBEC3A, C3AR1, IDH3A, ALCAM, FCER1G, ITGA4, DCAF12, DNAJC12, DARS1, CXCR4, NOTCH3, UPK3A, CARD8, FCRL3, RRP12, ALDH9A1, CA2

Column: mmc8.xlsx-Foglio1-MS4A1
Genes (27): L1CAM, CCR5, CD3D, AKR7A3, DYNLL1, ALOX15, CCL18, DOCK9, FCER1A, FCGR3B, CSF2RA, DRC2, FCRL5, CREB1, B3GALNT1, GPR183, ACTG1, FCGR2A, IL3RA, CD302, DUSP6, BMI1, CASP5, CCL5, CD83, CD300LB, CPM

Column: mmc8.xlsx-Foglio1-TNFRSF17
Genes (27): LIPA, BZW2, CTSZ, MMP25, AMT, CCNB1, ATP5F1B, GPR137B, EXOSC9, ANXA5, CD3E, CD209, MAGED1, GNAI1, FCN1, FCRLA, CD84, CNR1, FCGR2B, GPRC5C, FGF7, CD160, CEACAM3, NR4A3, BBS12, FCRL4, CRTC2

Column: mmc8.xlsx-Foglio1-IGHM
Genes (26): CD55, CRTC3, CCR7, LAMP3, ATP6V1B2, HDAC9, MYC, GRIN1, CXCL1, FCGR3A, BST1, ST3GAL6, IL17C, LRP1, FKBP4, ATP5MG, ARL1, FGF2, EZH2, CD63, CD33, CD3G, FTL, NUCB2, HAL, CNR2

Column: mmc8.xlsx-Foglio1-GNG7
Genes (27): CFL1, DUSP2, GPR18, CD36, HDGFL2, NRP2, LRRC42, HSPA6, EIF1, IL17F, DEPDC5, CD69, ATP6V1A, INKA2, ATIC, CD151, HLA-DQA1, OFD1, CSF2, RUNX2, COL4A1, CYTH1, GDE1, GLUD1, CFLAR, HLA-E, FERMT3

Column: mmc8.xlsx-Foglio1-MICAL3
Genes (27): GPSM3, EIF4A1, ATP5F1A, BCL2L1, HVCN1, CD8A, DAZAP2, PDE6C, CEBPA, OGT, CD47, CYLD, CDK5, CMKLR1, KRT86, SORL1, OSBPL1A, IL17RC, GM2A, ITGA9, FFAR2, ESCO2, DAXX, KLRC1, PORCN, MARCO, IL34

Column: mmc8.xlsx-Foglio1-SPIB
Genes (27): IL17RE, C1QB, FUT4, DGKH, MLST8, CTBS, CETN3, NCOA4, RUBCN, PDE4B, IL10RB, CAPZA1, DAPP1, ADA2, PSMC4, GUSB, CD48, PKD2L2, PDIA4, ELMO2, RNASE3, SOX5, MAK, MMP12, ETS1, FPR1, IL18BP

Column: mmc8.xlsx-Foglio1-HLA-DOB
Genes (26): CXCR1, S100A4, FYN, ICAM2, NCF1, LILRA5, SERTAD2, GPR65, KLRF1, IL4R, NEFL, SNURF, FCRL6, FPR2, PHLDA1, UPP1, ELMOD3, IL1RN, CSE1L, CLEC10A, MNDA, STAT5A, DLL4, CD52, IL23A, EXO1

Column: mmc8.xlsx-Foglio1-IGKC
Genes (26): SIRPA, ILDR1, GEMIN6, ENTPD5, SIGLEC8, LGALS1, CD53, CLEC4A, PDGFRL, STEAP4, GLIPR1, SPCS3, HIVEP2, MRC1, IL21R, FRAT2, PLA2G4A, FLT3LG, DPYD, IL32, ITGAL, RDX, STAT5B, IL5RA, NOL11, EXOC6

Column: mmc8.xlsx-Foglio1-PNOC
Genes (27): ITGAM, CD59, P2RY14, NTRK1, GZMM, LONRF3, GSS, MAPK7, GPR27, TLR9, P2RY10, MS4A6A, MARCKSL1, CSF1R, GNLY, RAB27B, ERBB3, LAMP2, RRAGD, PTGS1, MGAM, CCNA1, TMED2, IARS1, KIR2DS1, SLC6A4, METTL21A

Column: mmc8.xlsx-Foglio1-FCRL2
Genes (26): CD6, DACH1, C5AR2, ITK, ENG, TACSTD2, KIR2DS2, IFITM2, F11R, RBMS3, CTSS, KLHL7, PARVG, LILRB5, SP100, PELO, TOGARAM2, SH2D6, CEACAM8, REPS1, PTGS2, GPT2, RARA, MBP, BTNL8, HAPLN3

Column: mmc8.xlsx-Foglio1-BACH2
Genes (25): RNF125, DAPK2, HLA-DMB, GZMA, NOS2, SYNM, ITGB1, TNIP2, CXCR2, SCG2, RNASE2, MMP15, PLEK, PSAP, RNF128, EGR3, KLRG1, KIF11, KIR2DS5, CLIC2, INPP5F, CD68, KRT80, TXNIP, FCAR

Column: mmc8.xlsx-Foglio1-CR2
Genes (25): CAVIN2, SRA1, COX7A2L, ABCA1, GZMH, PILRA, TMPRSS3, STAP1, SIGLEC1, HSPA4, IGF1, PNPLA6, PRSS23, CD7, TNFRSF10C, KNTC1, HLA-DPA1, RAB38, PTGER2, DPP4, CYRIA, ADGRE3, MS4A2, ITGB2, LAMC1

Column: mmc8.xlsx-Foglio1-TCL1A
Genes (22): PTGES2, CREB3L4, LCORL, TAGAP, FASLG, TNFRSF11A, HSPB6, PTGIR, GATA3, ITGA2B, LRRC32, KLF5, HLA-DPB1, TMBIM6, CD96, NUF2, TNFRSF6B, PLAU, SIGLEC14, GZMK, BASP1, ABCB1

Column: mmc8.xlsx-Foglio1-AKNA
Genes (22): PRC1, CFHR3, IGSF6, PQBP1, IL2RB, GABARAP, LSP1, TOX4, S100A8, ISM2, TREM1, ZCCHC2, LMNB1, CSF1, CSF3R, SIGLEC6, ST8SIA4, IFI16, BIRC5, ADAMTS12, MC5R, FCGR1A

Column: mmc8.xlsx-Foglio1-ARHGAP25
Genes (20): TAL1, FN1, LIME1, ANK1, TREML1, CHRM3, TEX264, CSNK2A2, MICA, CDC25C, ITIH2, STAB1, NDUFB9, UBA52, GPX1, PSAT1, HK3, LCK, S100A9, SLC18A2

Column: mmc8.xlsx-Foglio1-CCL21
Genes (19): RGS1, KRT23, NCAM1, CDC7, MPZL1, MPL, CLEC7A, AMPD2, ULBP1, CSTA, FSTL1, ANKRD22, IKZF1, KDM4C, RHOA, PKM, LTK, TFEC, VNN1

Column: mmc8.xlsx-Foglio1-CD27
Genes (17): PROK2, FUCA1, CENPF, B3GALT2, NFKBIA, SLC25A37, NKG7, RTKN2, CSTB, SFXN3, CLTB, COL23A1, NCR2, TIPIN, KIR2DS4, FES, FABP1

Column: mmc8.xlsx-Foglio1-CD38
Genes (17): PIK3IP1, SETD7, NRP1, SAMSN1, RALB, COL4A4, C1orf162, CTPS1, KIRREL3, TPK1, GBP3, NPL, FABP5, CAMTA1, TNFSF14, CXCR6, SIRPG

Column: mmc8.xlsx-Foglio1-CLEC17A
Genes (16): GLS2, SELL, SMAD4, FADD, CTSD, PDCD1LG2, DHFR, CCR9, TREML4, SDCBP, PTRH2, SIK1, FZD2, COL5A3, RETNLB, UQCRB

Column: mmc8.xlsx-Foglio1-CLEC9A
Genes (16): USP9Y, MFAP3L, GASK1B, STX4, FST, NFATC2IP, TRAT1, PDCD6, GRB2, EVI5, TRIB2, RNF141, TIMM13, DAB1, CD40, VNN2

Column: mmc8.xlsx-Foglio1-CLECL1
Genes (14): LST1, MINPP1, PTGDR2, MICB, WIPF1, PRDX1, DLEU7, SEC14L1, GATA2, GSTA4, XPO6, ZAP70, HNMT, TRADD

Column: mmc8.xlsx-Foglio1-Unnamed_27
Genes (13): VIM, ZCRB1, IFT80, MSRB1, RPS24, HELLS, CLEC4C, SLC15A3, KIR2DL1, GMPR, RAE1, DOC2B, BCL2

Column: mmc8.xlsx-Foglio1-Unnamed_28
Genes (11): HDC, EMP3, IL26, CD4, KIR2DL3, EMP1, RPS7, XRCC6, RAET1E, TNFAIP2, CDC5L

Column: mmc8.xlsx-Foglio1-Unnamed_29
Genes (10): HEY1, FGF18, F12, NME8, SIGLEC7, KIR3DL1, UBD, LAIR2, CD300LF, RPS9

Column: mmc8.xlsx-Foglio1-Unnamed_30
Genes (9): KIR3DL2, ABTB1, DBNL, HOXA1, ACTR3, FURIN, FRMD4A, SIGLEC9, FUT5

Column: mmc8.xlsx-Foglio1-Unnamed_31
Genes (9): CCL13, TYRO3, RAB1A, NCR1, CRYBB1, HS2ST1, KLHL21, GAB3, FZR1

Column: mmc8.xlsx-Foglio1-Unnamed_32
Genes (7): HS3ST1, SLA, CHST12, PHRF1, FOSL1, GATM, HRH1

Column: mmc8.xlsx-Foglio1-Unnamed_33
Genes (7): GFPT2, HLA-DQA2, BCL11B, TSLP, CLIC3, IGFBP5, WNT5B

Column: mmc8.xlsx-Foglio1-Unnamed_34
Genes (6): CDH3, KANK2, IVNS1ABP, GPR25, SLC7A7, SIGLEC5

Column: mmc8.xlsx-Foglio1-Unnamed_35
Genes (6): GREM2, SPP1, SLAMF9, KIR2DL2, MYL6B, LDB3
